Gene lists read by software from the paper's tables and supplementary files (Rummagene). Names were converted to human gene symbols, whatever the organism studied; row order is not kept.

Genes (5): PABPN1, AR, CNBP, DMPK, RFC1
Column: v1.xml-TABLE_3-Disease

Paper: PMC13537622
